Paper: PMC6013754
Source: Rummagene, which extracts columns of genes from supplementary tables. Genes are given as human symbols even where the study used another organism, and not in the table's order.

Column: mmc2.xlsx-Sheet1-Unnamed_1
Caption: Supplementary material 2Differential methylation signature of ADT resistance
Genes (141): MLLT11 SARS2 ZNF420 YWHAZ TMEM109 ITPR1 ARG2 RLF RIC8A DPY19L4 CDKN1C ALDH3A1 TTC27 FKBP6 CYFIP1 HIC1 CRBN SLC35A4 USE1 C5orf52 TM9SF2 SPART CDCP1 IP6K1 FOSB SLC9A6 SPRING1 SLC38A9 BET1L SPRY1 PLAU TSGA10 TMEM63C C16orf46 NOTCH4 SLC46A1 C2orf15 TRIM50 SLFN13 MAGI2 BRIX1 THTPA CSPG5 KIF3B BEX4 SPCS2 RAD1 TTBK2 AMMECR1L POLI CCDC42 APBB3 CINP SAV1 MOXD1 BACH1 TTC19 HINFP SPRYD3 HES7 GPI ALKBH5 STMN1 MRPS12 HES1 EEFSEC SPATA1 ENAH ELAC2 CPEB3 NDST2 S100A6 WIPI2 ESCO1 NFIL3 ZNF417 PRKCQ TSC22D1 POM121C CACNA1H LRP1 CYP46A1 FAIM SGPP1 LPIN1 FBXW9 PURG EFNB1 WRN G6PD UBE2C GNG5 VTI1B POLM ZNF513 CHRM4 RSPO4 CCT6A GAS1 HS2ST1 RNFT2 CLDN17 RAB15 GALNT4 RADX HP1BP3 GALC SYCP3 XRRA1 RCOR1 ZIC5 VWA5B2 GPSM3 ZSWIM7 IKBKG TECPR2 RCE1 PRKCE PAFAH1B1 PSPH RBM23 SNX1 TOP6BL SH2B3 COG6 EEIG1 ARPC2 NOP56 TTC3 FBLIM1 PRC1 PIGP DIO3 CDC42SE1 CENPO RNF135 TTLL11 ATXN7L2 RAB2A WNT3A VWDE
